Paper: PMC9753473
Source: Rummagene, which extracts columns of genes from supplementary tables. Genes are given as human symbols even where the study used another organism, and not in the table's order.

Column: EMBJ-41-e112440-s002.xlsx-full_data-Gene
Caption: IFT‐B genes discussed here and mapped these onto the IFT‐B complex (Fig 9B; Dataset **EV3**)  Dataset EV3  Click here for additional data file
Genes (9): IFT172, IFT27, IFT38, IFT52, IFT54, IFT56, IFT57, IFT74, IFT80

Column: EMBJ-41-e112440-s001.xlsx-Dataset_EV1-Prot1
Caption: IFT‐B1 nonamer, we identified 402 intra‐ and 859 intermolecular cross‐linking pairs (Fig 1B; Dataset **EV1**)  Dataset EV1  Click here for additional data file
Genes (8): IFT22, IFT25, IFT27, IFT46, IFT70A, IFT74, IFT81, IFT88

Column: EMBJ-41-e112440-s001.xlsx-Dataset_EV1-Prot2
Caption: IFT‐B1 nonamer, we identified 402 intra‐ and 859 intermolecular cross‐linking pairs (Fig 1B; Dataset **EV1**)  Dataset EV1  Click here for additional data file
Genes (7): IFT25, IFT27, IFT46, IFT70A, IFT74, IFT81, IFT88

Column: EMBJ-41-e112440-s005.xlsx-crosslinks_IFT-B_15mer-Protein1; EMBJ-41-e112440-s005.xlsx-crosslinks_IFT-B_12mer-Protein1
Caption: cross‐linking/MS data, we labeled all intra‐ and intermolecular cross‐linking pairs (Appendix Fig S8A–D; Dataset **EV4**)  Dataset EV4  Click here for additional data file
Genes (13): IFT20, IFT22, IFT25, IFT27, IFT38, IFT46, IFT52, IFT54, IFT57, IFT70B, IFT74, IFT81, IFT88

Column: EMBJ-41-e112440-s005.xlsx-crosslinks_IFT-B_15mer-Protein2; EMBJ-41-e112440-s005.xlsx-crosslinks_IFT-B_12mer-Protein2
Caption: cross‐linking/MS data, we labeled all intra‐ and intermolecular cross‐linking pairs (Appendix Fig S8A–D; Dataset **EV4**)  Dataset EV4  Click here for additional data file
Genes (12): IFT20, IFT25, IFT27, IFT38, IFT46, IFT52, IFT54, IFT57, IFT70B, IFT74, IFT81, IFT88

Column: EMBJ-41-e112440-s009.xlsx-Dataset_EV2-Prot1; EMBJ-41-e112440-s009.xlsx-Dataset_EV2-Prot2
Caption: hexamer cross‐linked sample revealed 575 intra‐ and 383 intermolecular high‐confidence cross‐links (Fig 1C; Dataset **EV2**)  Dataset EV2  Click here for additional data file
Genes (5): IFT20, IFT38, IFT54, IFT57, IFT88
